Paper: PMC9375370
Source: Rummagene, which extracts columns of genes from supplementary tables. Genes are given as human symbols even where the study used another organism, and not in the table's order.

Column: 12885_2022_9982_MOESM4_ESM.xls-Adaptive_immune_cells-Additional_file_4_Table_S3_List_of_immune_cell-related_metagenes_and_immune_function-related_immunomodulators
Caption: Additional file 4: Table S3. List of immune cell-related metagenes and immune function-related immunomodulators
Genes (424): CDKN3 NDUFB9 ESCO2 CD200 GSTA4 TOX4 FBXO30 STAT5B CD37 STAP1 SIGLEC7 CD79B ITK OSBPL1A IFITM2 COL5A3 CETN3 CD52 AQP3 IFT80 CLEC7A RCSD1 PTGDR2 SIGLEC6 LSP1 CD83 LGMN TAL1 CD3G CD33 B3GALNT1 FCER1G CD40 ELMO2 NCR2 PRC1 CALD1 CDC25C IL2RB THUMPD2 CCL21 PSAT1 ITGA4 CSF1R ARHGAP25 COL4A4 RPS7 ICAM3 SIK1 SH2D6 STAC STX4 MPZL1 GEMIN6 PLEK NKG7 FCGR2C AKNA CAMTA1 CD53 AHSA1 CEBPA C2CD4B AHNAK LCK GM2A SAMSN1 ITGB4 TAGAP KLF5 EZH2 CCL13 CDK5R1 RAE1 BLK PGGHG FKBP4 MARCO EMP1 UBA52 ZCRB1 EXOSC9 RNF128 FGF7 GDE1 FCRL4 SP100 TRIB2 ZAP70 ULBP1 SELL LAMC1 XRCC6 MYC C1GALT1C1 SIGLEC14 CCR7 PTRH2 ABCA1 NCAM1 PHLDA1 BST1 CLEC9A ALCAM FGF2 MAPK7 PTGS1 ACAP1 NRP2 P2RY10 ADAM8 TMPRSS3 KLRF1 ANK1 IL34 CLEC17A KLHL7 IRF1 PIK3IP1 RARA IL12A C3AR1 KIF11 IL17A PDGFRL CCT6B IL17RE STAT5A ACTN4 IVNS1ABP C1orf54 CCL4 VIM CD151 CCNB1 CCR5 RETREG1 CD27 FABP5 LCORL LAMP3 CARD8 EVI5 ARHGAP10 SLC35B3 CD160 TNFRSF17 CSRP2 TNIP2 DPP4 FCRL5 BRIP1 FCRLA LGALS1 CD209 CCR9 EXO1 COL4A1 LTK ATM PDE4B TNFRSF11A KIR2DL2 RUBCN CEACAM3 PELO CA2 TCL1A KRT80 GREM2 CYLD HELLS SOX5 RUNX2 CD70 TXNIP CDC7 ADCY9 CTSS GZMA AHCYL2 RPS24 LAIR2 PDCD6 CD3D CLEC10A GZMM LIME1 GNG7 MICAL3 COL23A1 GATA3 IL10RB WIPF1 SIRPG B3GALT2 SMAD4 CD63 BZW2 CD59 PKM MNDA TYRO3 CD84 MPL CCL18 SELE CCL5 HTR2B MC5R IL17RC GAB3 ZCCHC2 CD3E MAN1B1 AICDA CCL20 GZMH RNF125 GZMK FCER1A TRAF3IP2 CD48 FCGR3B CD180 SIGLEC9 ITGB1 P2RX5 STAB1 DOCK9 CD72 BACH2 ASB2 DNAJC12 DBNL MDH1 CMKLR1 RTKN2 IL17RA ANKRD22 CD22 DUSP6 DAB1 F12 CASQ1 IL23A RGS16 SKAP1 IARS1 FCRL3 CLEC4A SCG2 HLA-DOB FCRL2 GUSB BCL6 PNOC CLEC5A HAPLN3 TLR9 NRP1 SELP GPT2 ZEB2 TRAF1 MFAP3L SIGLEC1 BIRC5 MOCOS HVCN1 GFPT2 ADA2 TRADD LONRF3 LIPA LMNB1 MS4A6A REPS1 DUSP14 ADAM12 TIMM13 CD300E CD8A CD7 DOC2B FCRL6 ATP10D CHST12 NCF1 TIPIN ETS1 AQP9 AIM2 HAVCR1 CAVIN2 ENPP1 TLR8 FURIN FYN CD6 USP9Y TFEC FLT3LG B3GAT1 IL17C SH3KBP1 SIT1 RAB27B GLIPR1 L1CAM TBX21 HLA-DPB1 CD38 CENPF IL1RN CD68 NOL11 DUSP2 ACP5 MMD MS4A1 SIGLEC10 ILDR1 NEFL ADRM1 GSS CHRM3 IFI16 IGF2 CSE1L RBMS3 ADAM28 NUF2 LRRC32 HLA-DPA1 NIBAN3 F13A1 BMI1 CD36 MICA CXCR6 TPK1 RGS1 GATM HLA-DQA1 DLEU7 CD55 ITGB2 FCRL1 SAV1 BIRC3 RYR1 GNLY SORL1 BTN3A2 SPIB DRC2 DAPP1 ABHD3 EXOC6 PDCD1LG2 LRP1 ENC1 LTC4S ABCB1 CLIC3 CD69 DHFR MINPP1 SETD7 PLA2G4A CD47 GNAI1 CCNA2 UQCRB BBS12 CD96 PRDX1 CYBB DAPK1 PDCD1 METRNL MMP12 CFLAR C2CD4A NCOA4 TIGIT DLC1 CFHR3 IL17F HLA-DMB CASP3 MRC1 KNTC1 APOL3 GLUD1 HUNK ST8SIA4 RPS9 FABP1 CD19 NFKBIA GPR18 SFXN3 FOXP3 ADAMTS12 DARS1 GPR25 IL26 PRSS23 NTRK1 CLCN5 FADD CDK5 CCL3L1 RAET1E LRRC42 SYNM TNFRSF1A TRAT1 HDAC9 HSD11B1 PTGIR CR2

Column: 12885_2022_9982_MOESM4_ESM.xls-Innate_immune_cells-Additional_file_4_Table_S3_List_of_immune_cell-related_metagenes_and_immune_function-related_immunomodulators
Caption: Additional file 4: Table S3. List of immune cell-related metagenes and immune function-related immunomodulators
Genes (343): CHST15 DEPDC5 GBP3 MLST8 FRMD4A CRTC2 CCL26 ATP6V1B2 CD14 SLC18A2 UBASH3A SPCS3 PSAP RRP12 IL3RA HDC FES LILRA5 CCNA1 CLIC2 EIF1 CDC5L HLA-DQA2 CYRIA DCAF12 HSPB6 GPRC5C ELMOD3 OGT SERTAD2 CCL1 GPSM3 KLRG1 FCGR2A CSF2RA AHCYL1 AMT MICB HLA-E SIGLEC8 CDH3 ALOX15 IL5RA FTL CTBS NAA16 PDIA4 TNFSF14 KRT23 NR4A3 ACADM ATIC CCL3L3 ALDH3A2 EMP3 CSF3R CTPS1 INKA2 CCDC88A LDB3 MBP HS2ST1 CSF2 CYP27A1 CSNK2A2 GPR183 TREML1 CXCR4 CEACAM8 CTSZ SLC6A4 MAK GRB2 PHRF1 CFP CRTC3 CREB3L4 EIF4A1 BCL11B CSF1 ACTR3 CD300LF ALDH9A1 CCL14 ABTB1 FN1 ERBB3 C1orf162 TREML4 SLC15A3 CNR1 CCL23 ISM2 KANK2 FCGR1A ALDH1A2 CDH2 FPR1 TSLP UPK3A ATP5MG CPA3 CTSD SLAMF9 ITGA9 C1QB IKZF1 HRH1 IL32 DACH1 OFD1 NUCB2 NOS2 FCAR PILRA CXCL1 RNASE2 TNFRSF6B PLAU TMBIM6 RAB38 S100A4 C1QC TOGARAM2 XPO6 MAGED1 KLHL21 KLRC1 CD4 FERMT3 CD207 FRAT2 KIR2DL3 PTGER2 DLL4 NPL SLA CSTA CPM DPYD KRT86 CFL1 ADGRE1 CD101 CD300LB SDCBP THBD METTL21A FFAR2 SIRPA MYL6B ADAMTS3 CRTAM PDE6C CAPG CDA ATP6V1A ANXA5 RAB1A ADGRE3 CXCR1 ARL1 IL18BP RNASE3 AKR7A3 FGF18 CNR2 RRAGD HSPA4 STEAP4 KIR3DL1 HOXA1 TREM2 IGF1 FPR2 S100A9 MARCKSL1 CREB1 C5AR2 SNURF HSPA6 CYTH1 COX7A2L ASGR1 F11R GPR65 DAB2 KIR2DS1 PNPLA6 CNPY4 YBX2 SRA1 SEC14L1 ARHGAP15 LST1 IRAG2 CASP5 FOSL1 ATP5F1B DDX55 MGAM RPL37A INPP5F GASK1B TREM1 BCL2L1 CBX6 GMPR HNMT CAPZA1 CD302 BST2 PROK2 UPP1 NOTCH3 HDGFL2 IL21R FZD2 SPP1 ABCD1 CMA1 C5orf15 FCN1 TNFAIP2 AMPD2 WNT5B PSMC4 HS3ST1 PTGS2 MMP15 CLEC1A GATA2 VNN1 CD1D DGKH LAMP2 AXL VNN2 RHOA BTN2A2 S100A12 KIR3DL2 S100A8 CLTB PQBP1 ENTPD5 FSTL1 APOBEC3A FUT4 RNF141 EIF3M IGSF6 ATP5F1A KIRREL3 RALB VCAM1 TMED2 ITGAL MSRB1 HAL CREB5 CDHR1 ITIH2 SMCO4 KIR2DS5 CD109 IDH3A UBD MS4A2 HIGD1A DYNLL1 FCGR3A CLEC4C NME8 BCL2 TEX264 CD2 NFATC2IP GABARAP DYRK2 ENG PDPN AIF1 EGR3 CTSG CSTB CRYBB1 FOSB IL4R HK3 IGFBP5 ST3GAL6 HIVEP2 PORCN TACSTD2 PKD2L2 FZR1 AKT3 CNPY3 KIR2DS4 ICAM2 FUT5 CXCR2 ABAT GPR27 P2RY14 KIR2DL1 CYP27B1 FST HEY1 RDX FUCA1 SLC25A37 GPX1 DAPK2 DAZAP2 KIR2DS2 NCR1 CCR2 GIPR KDM4C ASGR2 ITGA2B GLS2 FCGR2B LILRB5 SIGLEC5 GPR137B BTNL8 GRIN1 DDX17 MMP25 PTGES2 BASP1 RETNLB ACTG1 DAXX TNFRSF10C CD86 ITGAM FASLG PARVG SLC7A7

Column: 12885_2022_9982_MOESM4_ESM.xls-Immune_functions-Additional_file_4_Table_S3_List_of_immune_cell-related_metagenes_and_immune_function-related_immunomodulators
Caption: Additional file 4: Table S3. List of immune cell-related metagenes and immune function-related immunomodulators
Genes (369): HLA-B HLA-DRB1 CCL26 EPOR CD200 IDO1 CD80 HLA-DQB1 TIGIT IFNK IL7R IFNA7 CCL8 ISG20 TNFAIP2 IL4R TGFA IL12A TNFSF13B CCL20 OAS3 HLA-G TGFBI TAP1 XCL1 IL17RD IL5RA TLR2 LGALS9 BMP1 IFNB1 ILF2 GZMB CD19 TGFBR2 OAS1 IL13RA1 IFNL3 CD2 HLA-A IFIT1 CD86 TGFBR3 IL22RA2 IFITM3 CD8B IL13RA2 IL6ST TNFSF9 HLA-DRA HLA-DOA BMP8B TNFRSF8 CSF2RB CCL24 CSF3R IDO2 PDCD1LG2 IL17A IL32 ANXA1 IL10RA LAIR1 ILF3 IFNLR1 CCR1 CCL14 SELP CXCL10 BMPR2 MMP7 HLA-F BMP15 ADORA2A IL1R2 TNFRSF10A IL21R BMP8A CXCR5 TNFAIP6 IL9R IL6R IFNA10 GPR146 PTGES LGMN ICAM1 CCRL2 HLA-C HLA-DPA1 PLA2G2D CSF1 CCL3 CXCL6 ILDR2 TNFRSF17 EPO CD274 HLA-DQA2 CXCR6 IL4 CD276 CXCL11 TPO IL27 IL38 CX3CL1 TNFRSF6B TNFAIP8 CCL3L3 IFNA4 IL6 HLA-E CCL5 BTLA CCR6 CCL4 BMP2 IL33R IL1RAPL1 CCL11 IL24 TNFRSF12A IL15 IL19 IL11 CD226 CTLA4 IL17B IL10RB IFNA5 TNF IL1RAPL2 VSIR CCR4 IL18RAP IL5 IL34 BMP4 CXCR3 IFNW1 IL23A TGFB1 IL15RA TNFSF12 CD40LG VTCN1 CD200R1 HLA-DOB IL18R1 BMP2K CCND1 LAG3 RSAD2 CXCL9 PDCD1 TNFRSF1B IRF7 CD70 CCL23 IL1RAP CCR5 TNFRSF13B TNFSF13 TNFRSF1A TNFRSF10D HAVCR2 IL2RB CCR2 IFNA14 IL27RA IFNGR2 REL IFNA6 ILKAP HLA-DMA HLA-DMB IL12RB2 IL17F TNFSF4 BST2 CCL17 TNFRSF18 TGFB1I1 CXCR2 CCL19 ICOS IL1B CXCR1 CXCL5 IRF1 TNFRSF10C TNFAIP3 CD14 IL4I1 TIRAP BMP7 KIR3DL1 CCL1 TNFSF15 IFNG CCL27 IL11RA TNFRSF9 BMP6 IL17RE IFNA2 IL25 MX2 BLNK SLAMF1 TNFRSF11B CSF2RA TNFRSF25 CSF3 CXCL14 CCR3 TNFSF14 CXCL2 HMOX1 CXCL16 TGFB2 BMPR1B PRF1 TNFRSF14 CD244 TNFSF18 IL7 PLAUR CCR9 NOCT CCL25 CCL21 MX1 IL31 CD48 CCL3L1 ITGA2 TIPE1 IFNAR2 TNFAIP1 PLAT CCL16 TNFSF10 IFNA8 AHR CD44 IL18BP IL20 CCL4L1 CCL2 CD28 TMIGD2 GNLY IL17D CD27 HLA-DPB1 IL23R IL17RB IL3 IFNGR1 CCR8 IL36RN TNFRSF4 CCR7 AIM2 DDX4 CXCL17 BMPER CXCL1 BMP5 BTNL2 ICOSLG IL2RG TBX21 IFIT3 IL1RN BMP3 CD40 IL18 CCR10 IL21 IL13 IL12B ISG15 XCL2 IL36G CCL28 IL3RA SCARB1 IL16 STAT1 TGFBRAP1 CXCL3 RETNLB PPARG IFNA17 CCL18 HLA-DRB5 OAS2 CXCL13 IL33 TGFB3 B2M TIPE2 TNFSF11 HFE IFNA21 IL36A TGFBR1 CXCR4 TNFSF12-TNFSF13 IL20RA CD160 IFNE ILK IFNA13 NOX1 IFNA16 IL31RA CX3CR1 IFNL2 IFNAR1 IL1A HACL2 IL12RB1 TNFRSF21 BMP10 CSF2 IL37 IL17RC NRP1 HLA-DQB2 IL2RA CSF1R IL36B CXCL8 IL17REL TNFSF8 TNFRSF19 CCL22 IL22RA1 IL20RB HLA-DQA1 TNFRSF10B IFIT2 PLA2G2A GZMA IL1R1 IL22 IL9 IL17RA ILDR1 TNFRSF11A IL36R HHLA2 TNFRSF13C CCL15 BMPR1A CXCL12 IL17C IL2 CCL7 IFNA1 IL10 CCL13 IL26 TIPE3 IFNL1
